Paper: PMC11555823
Gene lists read by software from the paper's tables and supplementary files (Rummagene). Names were converted to human gene symbols, whatever the organism studied; row order is not kept.

Column: supplementaltable4_ddae135.xlsx-Sheet1-Genes_inversely_regulated_between_MDS_and_RTT_iNeurons
Genes (163): SLCO1C1, KRT8, CRB3, FCGRT, GREB1L, TINAGL1, GSTP1, PROCA1, BDNF, HSBP1L1, SPINT1, PRDM11, HSPG2, LAMA3, BFSP1, SPON2, APP, ELN, SOD3, PLP2, GPRC5A, GPX8, DSP, FURIN, TOR4A, KRT19, AKT1S1, PDCD7, TRAM2, CYP2W1, RHOD, TMEM176A, CYBRD1, PRSS8, GGT5, HPN, IP6K3, MSLN, MANBA, BNC1, CSTB, TH, AQP5, CACNA1B, SLC7A7, TGFB2, ACP5, PGM1, PLD1, CRTAP, CXCL16, GLIS1, STRIP2, GPR180, COL16A1, ERBB3, APOE, LRRC39, PAGR1, DUSP2, NPR1, PPFIBP2, SLC35G1, FGFBP3, ACTN2, SGK1, KDR, SLC6A15, CRYAB, KRT17, GHDC, GRB7, CYP26B1, TGFBI, QNG1, IGF1, ACTN4, TMEM176B, CDC42EP1, RBMS1, FHIP1A, TAGLN3, PTPN14, FAM110C, PTGDS, LTBR, STXBP5L, NMRK2, AP1S3, PNKD, COBLL1, SLC22A5, EPCAM, ELOVL7, EPHB4, CMYA5, TNFRSF14, SYNGR2, FBN1, PKP2, EPAS1, BCAS1, TSPAN4, GNG12, WNT2B, SLIT3, S1PR5, EPS8L2, CDK18, CNKSR3, CRYGS, ESRP2, LRRN4CL, MAP6, SFRP1, WNT11, LIN28A, HSPB8, SRRM3, GPR143, GJA3, UNC5B, GALNT14, CDH3, POU3F2, CYP27A1, TMEM109, CKAP4, DIO2, EEF2, CSF3R, GJA1, SLC40A1, B4GALT1, EPS8L1, MYRF, POU2F2, HTRA3, SLC7A2, DCT, TRIP6, LAMA1, RAB27A, TCIRG1, PLOD1, PRMT8, RGS9BP, KIF1C, ECSIT, GALNT6, PLEKHA2, SALL4, KRT18, CLEC18B, CAPN6, C3, TPRN, HAS1, LGALS1, DDC, EFEMP1, FBXO48, CGNL1

Column: supplementaltable4_ddae135.xlsx-Sheet1-Unaffected_CTRL_induced_opposite_of_MDS_baseline
Genes (266): TFAP2C, HUWE1, TMEM187, ARMH3, LHX9, ABRACL, HES7, SYNE1, SLCO1C1, HIVEP1, CGNL1, TLR5, PLCE1, SLC38A10, EBF1, GHDC, LBX1, MRNIP, MUC3A, NR6A1, IGSF8, TTR, KCNK13, ADGRD1, TP53BP1, SLFN11, CNDP1, CAPS, NEUROD6, SEMA5A, RGPD8, SOX14, POU4F1, PAPPA2, CAPNS1, ITGA5, PCK2, RABGGTA, NMRK2, CPNE6, CLEC18C, SUSD2, SLC22A31, KCNQ4, SYNE2, RGS9BP, ELFN1, SLC7A5, PRDM16, CNN3, SULT1C2, SLC24A4, KRT18, PIK3CD, IRX5, FZD9, PLPP7, SNTB1, SFRP1, TMEM121, IP6K3, KLK4, DAPL1, ART5, GSTP1, NPW, PDE1B, STK17A, UBTD1, SMARCA2, TMEM144, AANAT, SLC6A3, RELB, BCL11B, PCDHA9, FCHO1, FAM20A, EOMES, LARS2, ANXA1, NANOS1, SDC2, SLC35G1, C2CD5, ADRA1B, VEGFA, AKAP9, SLC7A11, CKAP2, IPCEF1, GOLGA6B, RCN3, PRPH2, MCUB, SKAP2, MBLAC1, SLC30A3, GMPPB, EMX1, MTUS2, DMWD, SEMA7A, CAPN6, FOXG1, CEMIP, ZNF385A, CRYGS, LYPD6B, DRC11, KAT6B, NRGN, PGM1, CSF1R, SEMA6B, WDR4, CRYGC, DMRTA1, DNAJA4, GALNT5, ZNF385B, CNKSR3, PPP1R9A, FZD4, PLXND1, SEC14L2, STIM2, GRHPR, NR2E1, CABYR, ABHD12B, PCDH18, RERG, TMPRSS5, RPE65, GAL3ST1, COL8A1, CRX, QTRT1, TENM4, TYRP1, DRD1, PLCB3, ABHD2, SOX13, EBF3, PARVA, APOBEC3C, ABCC4, DPCD, NHLH2, SYT6, SLC25A11, PTK2B, PDE1C, SLMAP, CNOT11, BMP6, SUSD3, PCP4L1, PPP1R1A, PRMT8, KCNK10, MPPED2, PAX2, C9orf40, PCSK9, SH3RF1, FOXB1, NCCRP1, VPS39, GSE1, ADAMTSL3, CCDC90B, ZBTB38, HSPB8, HLA-B, AQP5, HLA-DMB, IRX3, PLXNC1, CLEC2L, TIPE1, CAP2, SYNM, MAL, RGR, STMP1, AGBL4, CXCL14, LASP1NB, HOXB2, BST2, BTNL9, SLC3A2, GPNMB, ANKRD45, GPR17, DPF3, GGT5, SETD7, PHGDH, SLC39A8, CHRND, GADD45B, FZD8, C5orf63, MFAP3L, EPS8L1, FBXO4, SKOR2, ATP2A3, BCL2L13, ZDHHC19, ICOSLG, SRCAP, DENND1C, MPPED1, RNF128, NEUROD2, OLIG3, DDR2, GTPBP2, RASGRP1, SLC13A4, PAX8, UNC5B, SPDYE12, COPZ2, PRKDC, TNNI3, SLA, NR5A2, SPESP1, ZNF446, SALL2, STRIP2, RFT1, TCIM, LAMA3, POU3F1, IKBKE, CRYAB, SGF29, NR2F2, CDON, OLIG2, PRSS33, MAT1A, MEI4, JAK3, USP6, STC2, ANXA11, EP300, TIMM10B, FKRP, TMEM223, GALNT6, CKMT1B, ABCB8, CACNG7, NPY2R, NPPA, PDE8B, KDR

Column: supplementaltable4_ddae135.xlsx-Sheet1-RTT_and_unaffected_CTRL_ASO_overlap
Genes (25): SLC35G1, PRMT8, PGM1, UNC5B, SLCO1C1, CRYGS, CNKSR3, GSTP1, CAPN6, CRYAB, SFRP1, GGT5, NMRK2, AQP5, EPS8L1, GALNT6, HSPB8, LAMA3, STRIP2, KRT18, RGS9BP, GHDC, IP6K3, CGNL1, KDR
